Paper: PMC13791699
Gene lists read by software from the paper's tables and supplementary files (Rummagene). Names were converted to human gene symbols, whatever the organism studied; row order is not kept.

Column: v1.xml-Table_4-Gene
Genes (8): ARFGEF2, BTN2A2, CA10, CCPG1, FBXL4, OLFM4, RABGAP1L, SUDS3
